Paper: PMC11083891
Gene lists read by software from the paper's tables and supplementary files (Rummagene). Names were converted to human gene symbols, whatever the organism studied; row order is not kept.

Column: cells-13-00738.nxml-Table_3-Upstream_Regulator
Genes (10): CEBPB E2F2 ETV5 FOXM1 JUN MAF MYB MYC NFKB1 TBX21
